Gene lists read by software from the paper's tables and supplementary files (Rummagene). Names were converted to human gene symbols, whatever the organism studied; row order is not kept.

Genes (6): CCL2, NPPB, IL1B, IL6, NPPA, GAPDH
Column: jat-23-1294.nxml--Gene
Caption: **Table 1**  Primer sequences for real-time PCRANPBNPCollagen ICollagen IIITNF-αIL-6MCP-1IL-1βGAPDH

Paper: PMC5113747
